Source: Rummagene, which extracts columns of genes from supplementary tables. Genes are given as human symbols even where the study used another organism, and not in the table's order.

Genes (12): FAT1 BUB1B NCOA2 IRS2 SPTA1 ATM MTOR BAP1 KDM5C SETD2 KMT2C PBRM1
Column: fonc-15-1526545.nxml-Table_2-Cohort

Genes (24): LRP1B ZNF750 TRAF7 CSF3R KMT2A FAT3 XPC CHEK2 SAMD9 RPTOR U2AF1 SETD2 BRCA2 KMT2D FAT1 PREX2 PRKDC RARA ARID1A MAGI2 KMT2C HNF1A MST1R BAP1
Column: fonc-15-1526545.nxml-Table_3-Cohort

Paper: PMC12158708
